Paper: PMC12781259
Source: Rummagene, which extracts columns of genes from supplementary tables. Genes are given as human symbols even where the study used another organism, and not in the table's order.

Column: 13075_2025_3707_MOESM3_ESM.xlsx-Table_S2-Unnamed_10
Genes (628): AASS ACACA ACAP1 ACP5 ADA ADNP AGK AGO4 AGPAT1 AGPS AHCTF1 AHCYL2 AHR ALS2 ANAPC1 ANG ANGEL2 ANKFY1 ANKRD28 ANKRD46 ANO9 ANTKMT AP1G1 AQP3 AREL1 ARFGEF1 ARHGAP11A ARHGAP26 ARID2 ARK2N ARL5B ARL8A ARPP19 ASF1B ATAD2 ATG2B ATM ATOX1 ATP11B ATP13A3 ATP1B3 ATP5F1E ATP6V1B2 ATP8A1 ATP8B1 ATP9B ATXN1L ATXN7L1 AURKA B3GALT4 B3GNT7 B3GNT9 BACH2 BBS12 BCL2L11 BCL3 BIRC5 BLM BLTP3A BPNT2 BRCA1 BRCA2 BUB1 C12orf75 C2CD3 CACNA2D4 CANX CARNS1 CASP2 CASP3 CBR4 CCDC117 CCNA2 CCNB1 CCNB2 CCND2 CCNE2 CCNF CCR2 CCR4 CD22 CD38 CD4 CD63 CD72 CD79B CD81 CD82 CDADC1 CDC42EP3 CDC45 CDC7 CDCA5 CDCA7 CDCA7L CDCA8 CDK1 CDK2AP1 CDK6 CDKN3 CDT1 CENPE CENPF CENPN CENPU CEP128 CEP55 CERS6 CHAC2 CHAF1B CHEK1 CHKB CIC CIP2A CITED2 CKAP4 CKAP5 CKS1B CLASP1 CLASP2 CLECL1 CLOCK CLPTM1 CLSTN3 CLTC CMPK2 CNOT1 CNOT6 COL4A4 CPD CR1 CRAMP1 CREB3L2 CSNK1E CYFIP1 DCAF12 DDX60 DENND1B DEPDC1B DHCR24 DHFR DICER1 DIP2B DIPK2A DNAH11 DNAJB9 DNAJC13 DNAJC3 DNMBP DOK2 DONSON DTL DUSP2 DUSP6 DYNC2I2 E2F1 E2F2 EDEM1 EDEM3 EEF1A1 EEIG2 EGR1 EIF2AK3 EIF2S1 EIF4E3 ELL2 EPG5 EPN1 ERBIN ERC1 ERI1 ERMP1 ERN1 ERO1A EXTL3 EZH2 FAAP20 FABP5 FAF1 FAM117B FAM168B FAM228B FAM8A1 FANCD2 FANCI FAU FBXL16 FBXL8 FBXO30 FBXO32 FBXO5 FBXO6 FBXW8 FCRL2 FEM1B FEM1C FEN1 FGL2 FIGNL1 FIRRM FMNL1 FNDC3A FOCAD FOXM1 FOXP4 FRYL FSD1L FTL FXYD5 GALNS GALNT3 GDAP1 GEMIN7 GEN1 GFPT1 GINS1 GINS2 GINS3 GK5 GLI4 GMNN GPAM GPSM3 GRAMD2B GRPEL2 GSE1 GSPT1 GUCY1B1 H1-10 H1-2 H4C9 HDAC7 HDHD3 HEATR1 HEATR6 HELLS HELZ HERC1 HIVEP2 HK2 HLA-C HLA-DRB1 HLA-F HOPX HS2ST1 HSPA13 HYOU1 ICE1 IDE IFI27L2 IFI44 IFI44L IFIH1 IFIT1 IFIT2 IFIT3 IFIT5 IGF2R IKZF1 IL15 INKA1 INPP4A INTS2 INTS7 IPO11 IRF4 JAK2 JUN JUNB JUND KANK3 KBTBD8 KCNN4 KCNQ5 KCTD13 KCTD20 KIDINS220 KIF11 KIF15 KIF18A KIFC2 KLF12 KNL1 KPNA2 KRAS LARP4 LGALS3 LHFPL2 LIN54 LIN7B LIN9 LMAN1 LMBRD2 LMF1 LMNB1 LNPK LPAR6 LPCAT4 LPGAT1 LRBA LRPAP1 LRR1 LRRC58 LRRC8C MACIR MAF MAN1A1 MANEA MAP3K1 MAP3K4 MASTL MBLAC2 MBP MCM2 MCM3 MCM4 MCM6 MCM7 MDM2 MEGF9 MELK MESD METRN MFAP3 MGAT4A MGAT4B MICA MINK1 MKI67 MKNK2 MLEC MLLT6 MMS22L MPV17 MRPL20 MSH6 MTHFD1 MTHFD1L MTMR3 MTX3 MYBL2 MYDGF MYO1D MYO1E MZB1 NAALADL1 NBAS NBPF15 NCAPG2 NCAPH NCLN NDC1 NDC80 NDRG1 NDUFA11 NDUFB4 NEMP1 NET1 NFIC NFKBIA NFKBIL1 NLE1 NME3 NPIPB15 NR1D2 NRAS NRSN2 NUP188 NUP205 NUSAP1 OAF OAS2 OAS3 ORAI3 ORC1 PAICS PAOX PAQR4 PCLAF PCNA PCNX1 PDCD1 PDE4A PDE4D PDE8A PDHX PDP1 PDPR PDS5A PELP1 PHLPP2 PHPT1 PIGN PIGW PIK3C2A PIK3R4 PIKFYVE PLA2G15 PLCD1 PLEKHO1 PLK1 PLK4 POLE POLE2 POU2F2 PPAT PPIA PPM1M PPM1N PPP1R9B PPP2R1B PRC1 PRDM1 PRKRIP1 PRR29 PSAT1 PSEN2 PTBP3 PUS7 PXN RAB30 RACGAP1 RAD17 RAD51 RAD51B RANBP2 RAPGEF6 RASA2 RASSF2 RBBP8 RBL1 RELT RFC3 RFC4 RFNG RFX3 RGS16 RGS19 RGS2 RHOC RHOU RHPN1 RICTOR RIPOR2 RMI2 RNF169 RNF214 RPRD1B RPS23 RPS6KA5 RRM1 RRM2 RRN3 RSAD2 RTTN S100A10 S1PR1 SAC3D1 SAMHD1 SAR1B SBF2 SCARB2 SCD SEC14L1 SEC24A SEC24D SEC61A1 SEL1L SELPLG SEPSECS SERTAD1 SESTD1 SETD1B SF3A2 SGO1 SGPP2 SH2D2A SH3BGRL3 SH3GLB2 SH3RF1 SH3TC1 SHCBP1 SIKE1 SINHCAF SIPA1L1 SKAP2 SKP2 SLC12A6 SLC16A1 SLC18B1 SLC1A4 SLC29A1 SLC30A1 SLC30A7 SLC33A1 SLC35D1 SLC44A1 SLC66A2 SLC6A6 SMC2 SMC4 SMG1 SMIM20 SNAI3 SNRK SNTB1 SNX15 SNX8 SOCS6 SORL1 SPAG4 SPAG5 SPCS3 SPG11 SPINT1 SPINT2 SPN SPTAN1 SPTBN1 SPTY2D1 SSH2 SSR3 STAT5B STK38 STK38L STK4 STMN1 STT3A STX4 SUPT6H SYTL3 TAB1 TCF19 TENT5C TESK1 TGFBR1 THADA TIMELESS TK1 TMED8 TMEM38A TMEM64 TMEM97 TMPO TMX4 TNFRSF18 TNFRSF4 TNIP1 TNKS TOX TP53I13 TP53INP1 TP63 TPX2 TRADD TRAPPC6A TRDMT1 TRIP12 TRIP13 TRPM7 TSPAN32 TSPO TTC28 TTLL5 TTPAL TUBA1B TUBB TXNDC5 TYMS UBALD2 UBE2T UBR2 UBXN6 UCHL1 UCK2 UGGT1 UHRF1 UNC119 UQCRQ USP18 USP24 USP37 VCL VCPIP1 VEGFB VPS13A VPS13D WBP1 WDFY3 WDHD1 WDR19 WDR7 WDR76 WEE1 XBP1 XPO4 YBX1 YOD1 YPEL3 ZBTB11 ZBTB41 ZBTB7B ZC3H12A ZDHHC23 ZFP3 ZFTRAF1 ZGRF1 ZKSCAN8 ZNF141 ZNF225 ZNF264 ZNF292 ZNF318 ZNF331 ZNF367 ZNF436 ZNF484 ZNF490 ZNF513 ZNF518B ZNF598 ZNF703 ZNF776 ZNF780A ZNG1E ZW10 ZWILCH ZWINT

Column: 13075_2025_3707_MOESM3_ESM.xlsx-Table_S3-Unnamed_2
Genes (602): AASS ACACA ACAP1 ACP5 ADA ADNP AGK AGO4 AGPAT1 AGPS AHCTF1 AHCYL2 AHR ALS2 ANAPC1 ANG ANGEL2 ANKFY1 ANKRD28 ANKRD46 ANO9 ANTKMT AP1G1 AQP3 AREL1 ARFGEF1 ARHGAP11A ARID2 ARK2N ARL5B ARL8A ARPP19 ARSB ASF1B ATAD2 ATAD2B ATG2B ATM ATOX1 ATP11B ATP13A3 ATP1B3 ATP5F1E ATP8B1 ATP9B ATXN1L ATXN7L1 AURKA B3GALT4 B3GNT7 BACH2 BBS12 BCL2L11 BCL3 BIRC5 BLM BLTP3A BPNT2 BRCA1 BRCA2 BUB1 C12orf75 C2CD3 CANX CARNS1 CASP2 CASP3 CBR4 CCDC117 CCNA2 CCNB1 CCNB2 CCND2 CCNE2 CCNF CCR2 CCR4 CD22 CD38 CD4 CD63 CD79B CD81 CD82 CDC45 CDC7 CDCA5 CDCA7 CDCA7L CDCA8 CDK1 CDK6 CDKN3 CDT1 CENPE CENPF CENPN CENPU CEP128 CEP55 CERS6 CHAC2 CHAF1B CHEK1 CHKB CIC CIP2A CITED2 CKAP4 CKAP5 CKS1B CLASP1 CLASP2 CLOCK CLPTM1 CLSTN3 CLTC CNOT1 CNOT6 COL4A4 CPD CR1 CRAMP1 CREB3L2 CSNK1E CYFIP1 DEPDC1B DHCR24 DHFR DICER1 DIP2B DIPK2A DNAH11 DNAJC13 DNMBP DOK2 DONSON DTL DUSP2 DUSP6 DYNC2I2 E2F1 E2F2 ECE1 EDEM1 EDEM3 EEF1A1 EEIG2 EGR1 EIF2AK3 EIF2S1 EIF4E3 ELL2 EPG5 EPN1 ERBIN ERC1 ERI1 ERMP1 ERN1 ERO1A EXOC6B EXTL3 EZH2 FAAP20 FABP5 FAF1 FAM110A FAM117B FAM168B FANCD2 FANCI FAU FBXL16 FBXL8 FBXO30 FBXO32 FBXO5 FBXW8 FCRL2 FEM1B FEM1C FEN1 FGL2 FIGNL1 FIRRM FMNL1 FNDC3A FOCAD FOXM1 FOXP4 FRYL FSD1L FTL FXYD5 GALNS GALNT3 GDAP1 GEMIN7 GEN1 GFPT1 GINS1 GINS2 GINS3 GK5 GLI4 GMNN GNS GPAM GPR183 GPSM3 GRAMD2B GRPEL2 GSE1 GUCY1B1 GXYLT1 H1-10 H1-2 H4C9 HDAC7 HDHD3 HEATR1 HEATR6 HELLS HELZ HEMK2 HERC1 HIVEP2 HK2 HLA-C HLA-F HOPX HS2ST1 HSPA13 HYOU1 ICE1 IDE IFI27L2 IFIT2 IGF2R IKZF1 INKA1 INPP4A INTS2 INTS7 IPO11 IRF4 JAK2 JUND KANK3 KBTBD8 KCNA3 KCNN4 KCNQ5 KCTD20 KIAA0040 KIDINS220 KIF11 KIF15 KIF18A KIFC2 KLF12 KNL1 KPNA2 KRAS LGALS3 LIN54 LIN7B LIN9 LIPN LMAN1 LMBRD2 LMNB1 LNPK LPAR6 LPCAT4 LPGAT1 LRBA LRPAP1 LRR1 LRRC58 LRRC8C MACIR MAF MAN1A1 MANEA MAP3K1 MAP3K4 MASTL MBLAC2 MBP MCM2 MCM3 MCM4 MCM6 MCM7 MDM2 MEGF9 MELK METRN MFAP3 MGAT4A MGAT4B MICA MICAL2 MINK1 MKI67 MKLN1 MKNK2 MLEC MLLT6 MMS22L MPV17 MRPL20 MSH6 MTHFD1 MTHFD1L MTMR3 MTX3 MYBL2 MYDGF MYO1D MYO1E MZB1 NAALADL1 NBAS NCAPG2 NCAPH NCLN NDC1 NDC80 NDRG1 NDUFA11 NDUFA7 NDUFB4 NDUFV3 NEMP1 NET1 NEU3 NFIC NFKBIA NFKBIL1 NLE1 NME3 NPIPB15 NR1D2 NRAS NRSN2 NUP188 NUP205 NUSAP1 OAF OAS3 ORAI3 ORC1 PAICS PAOX PCLAF PCNA PCNX1 PDCD1 PDE4A PDE4D PDHX PDP1 PDPR PDS5A PELP1 PHLPP2 PHPT1 PIGBOS1 PIGN PIGW PIK3C2A PIK3R4 PIKFYVE PLA2G15 PLEKHO1 PLK1 PLK4 POLE POLE2 POU2F2 PPAT PPIA PPM1M PPM1N PPP1R9B PPP2R1B PRC1 PRDM1 PRKRIP1 PRR29 PSAT1 PSEN2 PTBP3 PUS7 PXN RACGAP1 RAD17 RAD51 RAD51B RANBP2 RAPGEF6 RASA2 RASSF2 RBBP8 RBL1 RBM12B RELT RFC3 RFC4 RFNG RFX3 RGS16 RGS19 RGS2 RHOC RHOU RHPN1 RICTOR RIMOC1 RIPOR2 RMI2 RNF169 RNF214 RPRD1B RPS23 RPS6KA5 RRM1 RRM2 RRN3 RSAD2 RTTN S100A10 S1PR1 SAC3D1 SAMHD1 SBF2 SCD SEC14L1 SEC24A SEC24D SEC61A1 SEL1L SELPLG SEPSECS SERINC5 SERTAD1 SESTD1 SETD1B SF3A2 SGO1 SGPP2 SH2B3 SH2D2A SH3BGRL3 SH3GLB2 SH3RF1 SH3TC1 SHCBP1 SIKE1 SINHCAF SIPA1L1 SKAP2 SKP2 SLC12A6 SLC18B1 SLC29A1 SLC30A1 SLC30A6 SLC30A7 SLC33A1 SLC35D1 SLC44A1 SLC66A2 SLC6A6 SMC2 SMG1 SMIM20 SNAI3 SNRK SNTB1 SNX15 SNX8 SOCS6 SORL1 SPAG4 SPAG5 SPG11 SPINT1 SPN SPTAN1 SPTBN1 SPTY2D1 SSH2 STAT5B STIL STK38 STK38L STK4 STMN1 STX4 SUPT6H SYTL3 TAB1 TCF19 TCF7L2 TENT5C TESK1 TGFBR1 THADA TICAM1 TIMELESS TK1 TMED8 TMEM38A TMEM64 TMEM97 TMPO TMX4 TNFRSF18 TNFRSF4 TNIP1 TNKS TOX TP53I13 TP53INP1 TP63 TPX2 TRADD TRAPPC6A TRDMT1 TRIP12 TRIP13 TRPM7 TRPS1 TSPAN32 TSPO TTC28 TTLL5 TTPAL TUBB TXNDC5 TYMS UBALD2 UBE2T UBR2 UBR4 UCHL1 UCK2 UGGT1 UHRF1 UNC119 UQCRQ USP24 USP37 VCL VCPIP1 VEGFB VPS13A VPS13D WBP1 WDFY3 WDHD1 WDR19 WDR7 WDR76 WEE1 XPO4 YBX1 YOD1 YPEL3 ZBTB11 ZBTB41 ZBTB7B ZC3H12A ZDHHC23 ZFP3 ZFTRAF1 ZGRF1 ZKSCAN8 ZNF141 ZNF225 ZNF264 ZNF292 ZNF318 ZNF33B ZNF367 ZNF436 ZNF484 ZNF490 ZNF510 ZNF513 ZNF518B ZNF703 ZNF776 ZNF780A ZNG1E ZW10 ZWILCH ZWINT

Column: 13075_2025_3707_MOESM3_ESM.xlsx-Table_S4-Unnamed_2
Genes (212): ACACA ACAP1 AGPS AHCTF1 ANAPC1 ANGEL2 ANKFY1 ANO9 ANTKMT AP1G1 ARHGAP11A ARK2N ARL5B ARPP19 ASF1B ATAD2 ATP13A3 BCL2L11 BLM BLTP3A BPNT2 C2CD3 CASP3 CCDC117 CCNB1 CCR4 CD38 CDC7 CDCA7 CDK2AP1 CENPE CENPF CENPN CERS6 CHAF1B CHKB CIC CKAP4 CKAP5 CKS1B CLASP1 CLASP2 CLTC CNOT1 CNOT6 CSNK1E DDX60 DHFR DICER1 DIPK2A DNAJC13 DONSON DYNC2I2 E2F1 E2F2 EDEM3 EEIG2 EGR1 EPG5 EPN1 ERC1 ERI1 ERMP1 EZH2 FABP5 FANCI FBXL16 FBXO5 FEM1B FEM1C FEN1 FGL2 FIGNL1 FIRRM FRYL FTL FXYD5 GALNS GINS2 GK5 GMNN GPSM3 HDHD3 HEATR1 HELLS HERC1 HIVEP2 HLA-F ICE1 IFI44L IFIT1 IFIT2 IFIT3 IFIT5 INTS7 JAK2 JUND KBTBD8 KCTD20 KIF11 KIFC2 KPNA2 KRAS LMBRD2 LMNB1 LRBA LRR1 LRRC58 MACIR MASTL MCM2 MCM3 MCM4 MCM6 MCM7 MFAP3 MKI67 MLEC MLLT6 MMS22L MSH6 MTHFD1 NAALADL1 NBAS NCAPG2 NCAPH NDC1 NDC80 NEMP1 NFIC NRAS NUP188 NUSAP1 OAS3 PAICS PAOX PAQR4 PCNA PELP1 PIGW POLE PPAT PPP2R1B PRC1 PRKRIP1 PTBP3 PUS7 RACGAP1 RAD51B RANBP2 RBBP8 RBL1 RFC3 RFC4 RFNG RHOU RHPN1 RICTOR RNF214 RPRD1B RRM1 RSAD2 SAC3D1 SEPSECS SETD1B SF3A2 SIKE1 SLC30A1 SLC35D1 SLC6A6 SMC2 SMC4 SPAG5 SPTAN1 SSH2 STMN1 STX4 SUPT6H TCF19 TIMELESS TK1 TMPO TNKS TP53I13 TRAPPC6A TSPAN32 TUBA1B TUBB TYMS UBALD2 UBE2T UGGT1 UNC119 USP24 VCPIP1 VPS13A VPS13D WDR76 WEE1 XPO4 YBX1 YPEL3 ZBTB41 ZFTRAF1 ZKSCAN8 ZNF318 ZNF367 ZNF484 ZNF776 ZNF780A ZWILCH ZWINT

Column: 13075_2025_3707_MOESM3_ESM.xlsx-Table_S5-Unnamed_1
Genes (49): BHLHE40 CASP1 CIMAP1B CISH CMPK2 DDX60 DTX3L EIF2AK2 EPSTI1 FAR2 GBP1 HERC5 HERC6 HSH2D IFI16 IFI35 IFI44 IFI44L IFI6 IFIH1 IFIT3 IRF9 ISG15 LAMP3 LAP3 LGALS9 LY6E MX1 OAS1 OAS2 OAS3 OASL PARP9 PLSCR1 PSME2 RIGI RSAD2 RTP4 SAMD9L SOCS2 SP100 SPATS2L STAT1 TRIM22 TYMP UBE2L6 USP18 XAF1 ZBP1

Column: 13075_2025_3707_MOESM3_ESM.xlsx-Table_S5-Unnamed_2
Genes (50): ATP5F1B ATP5F1C ATP6V1E1 BCCIP BLOC1S2 CACYBP CASP4 CCT8 CDC123 CHMP2B COPS3 CYB5B EIF3I EIF3M ETFA FKBP3 H2AZ1 HAT1 HAUS1 HMGN2 LDHA LTAP1 MDH1 MMADHC MRPL13 MYL12A NDUFA9 PCNA PDCL3 PRDX1 PSMA3 PSMC2 PSMD14 PSMD7 PSMG2 RAN RNASEH2B RTRAF SARNP SNX6 SQOR SUMO1 TIMM17A TIMM23 TMCO1 TXNDC12 UBE2N VDAC1 VDAC3 YWHAB

Column: 13075_2025_3707_MOESM3_ESM.xlsx-Table_S5-Unnamed_3
Genes (50): ACTB APOBEC3H ARF1 ARPC2 ARPC5L ATP6V0D1 BATF BSG CAP1 CD74 CISD3 CLIC1 COMMD4 CYC1 DDOST DNASE2 DOK2 DPP3 EBP FAM32A FBXO6 FDPS GNAI2 HCLS1 HLA-DRA IDH2 IL2RG KEAP1 LSP1 MAD2L2 MAP4K1 MIEN1 PGAM1 PPIB PPP1CA PRELID1 PSMC3 PSMC4 PUF60 PYCARD RAB5IF RAB8A SH3BGRL3 TADA3 TAP1 TPM3 UBB UBE2L3 UQCRC1 USB1

Column: 13075_2025_3707_MOESM3_ESM.xlsx-Table_S5-Unnamed_4
Genes (50): ASF1B ASPM AURKB BIRC5 CCNA2 CCNB1 CCNB2 CDC20 CDC45 CDC6 CDCA5 CDK1 CDKN3 CEP55 CLSPN DHFR DLGAP5 DTL FAM111B GINS2 GTSE1 HMGB3 HMMR KIF11 KIFC1 KNL1 MCM10 MCM2 MCM4 MELK MKI67 MYBL2 NCAPG NUSAP1 PCLAF PKMYT1 PLK1 RAD51 RRM2 SHCBP1 SPC25 STMN1 TK1 TOP2A TPX2 TRIP13 TYMS UBE2C UHRF1 ZWINT

Column: 13075_2025_3707_MOESM3_ESM.xlsx-Table_S5-Unnamed_5
Genes (49): AATF AK2 ARHGEF3 ATP5F1A BECN1 CALCOCO2 CARS1 CCT3 CCT5 CCT6A CCT7 CDK2AP1 CNDP2 CTNNBL1 EIF2AK1 FBXO7 GNL2 GOT2 HADHA HNRNPM HNRNPR HSPA5 IMMT MAPRE1 NRBP1 NUP93 PARP1 PGK1 PSMC1 PSMD1 PSMD2 PSME3 RNF10 RPN1 RPN2 RTCB STIP1 TARS1 TMBIM6 TPM4 UBR7 UQCRC2 USP39 VCP WARS1 WDR1 XRCC5 XRCC6 YTHDF2

Column: 13075_2025_3707_MOESM3_ESM.xlsx-Table_S5-Unnamed_6
Genes (50): CIMAP1B CMPK2 DDX60 EIF2AK2 EPSTI1 HERC5 HERC6 HSH2D IFI16 IFI27 IFI35 IFI44 IFI44L IFI6 IFIH1 IFIT1 IFIT2 IFIT3 IFIT5 IFITM1 IRF7 IRF9 ISG15 LAMP3 LAP3 LGALS3BP LGALS9 LY6E MX1 MX2 OAS1 OAS2 OAS3 PARP12 PARP9 PHF11 PLSCR1 RIGI RSAD2 RTP4 SAMD9 SAMD9L SP100 SPATS2L STAT2 TRIM22 TYMP UBE2L6 USP18 XAF1

Column: 13075_2025_3707_MOESM3_ESM.xlsx-Table_S5-Unnamed_7
Genes (50): ARPC2 ARPC3 ASF1B ATP5F1A ATP5F1B CCT5 CDC123 CDCA7 DECR1 FABP5 FEN1 GAPDH GMNN GTF3C6 HMGB2 HMGN2 IDH2 JPT1 KPNA2 LDHA MACROH2A1 MCM2 MCM3 MCM4 MCM5 MCM6 MTHFD1 NUSAP1 PCNA PGAM1 POMP PSMA2 PSMA4 PSMA6 PSMB2 PSMD14 PTTG1 RAD51 RBBP8 RRM1 SLBP SLC25A5 SQOR STMN1 TFDP1 TPM4 TPX2 UBE2N VDAC1 ZWINT

Column: 13075_2025_3707_MOESM3_ESM.xlsx-Table_S5-Unnamed_8
Genes (50): ADRM1 AIP ANAPC11 ARF5 ATP5F1D ATP6V1F AURKAIP1 BBLN C19orf53 COX5B COX6B1 CYBA DRAP1 EDF1 ELOB GADD45GIP1 GUK1 MRPL41 MRPL52 MRPS34 MZT2B NAA38 NDUFA11 NDUFA13 NDUFB11 NDUFB7 NDUFS6 NDUFS7 NDUFS8 OAZ1 OTUB1 PIN1 POLR2E POLR2L PSMB10 RBM42 ROMO1 RPS19BP1 SCAND1 SERF2 SF3B5 SSNA1 TBCB TMEM160 TMSB10 TRAPPC1 TRIR UBL5 UQCR10 ZNHIT1

Column: 13075_2025_3707_MOESM3_ESM.xlsx-Table_S5-Unnamed_9
Genes (43): AMY2B AZIN2 BACH2 BBS2 CCDC88A CCNL2 CHD2 DENND11 EZH1 GALT GPRASP1 HERC3 ITFG2 KLHL9 MRNIP NOL4L NR3C2 PATJ PDE7A PDE8A POU6F1 PRKD3 RASGRF2 RIMKLB RNF216 SBF2 SGSM2 SORL1 SOS2 SPIN3 SVIL TMEM63A TNRC6C TRIM52 TSPYL2 TTC3 ZBTB20 ZFYVE9 ZNF548 ZNF550 ZNF573 ZNF737 ZNF83

Column: 13075_2025_3707_MOESM3_ESM.xlsx-Table_S5-Unnamed_10
Genes (50): GPX4 HSPB1 LENG1 NME3 NOP53 PFDN5 REX1BD RPL10 RPL11 RPL13 RPL13A RPL14 RPL18 RPL18A RPL19 RPL21 RPL27A RPL28 RPL30 RPL31 RPL32 RPL34 RPL35A RPL36 RPL36A RPL37 RPL37A RPL39 RPL8 RPLP2 RPS12 RPS14 RPS15 RPS18 RPS19 RPS2 RPS20 RPS21 RPS25 RPS27 RPS27A RPS28 RPS29 RPS8 RPS9 SIGIRR TMEM134 TMEM219 VPS28 YPEL3

Column: 13075_2025_3707_MOESM3_ESM.xlsx-Table_S5-Unnamed_11
Genes (49): ABCA7 ABCB9 ABTB1 ACAP1 ANO9 APBB3 CAPN10 CARMIL2 CENPT CIRBP DBP DUS1L FAM193B FASTK HEXD IFFO1 INPP5E KIFC2 LRCH4 LTBP3 LTBP4 MAPK8IP3 MIGA2 MRI1 NPEPL1 P4HTM PACS2 PCED1A REPIN1 RGL2 RGS14 RHOT2 SH2D3A SLC39A13 SPSB3 STMN3 SYTL1 TBC1D17 THAP7 TMC6 TMEM129 TMEM175 TMEM259 TP53I13 TRMT1 USP20 YJU2B ZNF513 ZNF692

Column: 13075_2025_3707_MOESM3_ESM.xlsx-Table_S5-Unnamed_12
Genes (50): API5 AQR ARCN1 ARHGEF6 ARPP19 ATP11B AZIN1 CAB39 CANX CLTC CNOT1 COPA CSDE1 CUL4B DDB1 DHX9 EFR3A EIF4G2 EXOC5 G3BP2 GLUD1 IARS1 IDE IQGAP1 KCTD20 LRPPRC MOB1A MTREX NBR1 NUP205 NUP50 OPA1 PARP4 PDS5A PPP4R3B PRKACB PRKAR1A SCYL2 SEC23IP SEL1L SF3B3 SMARCA5 TM9SF3 TOP2B TRIP12 USO1 USP47 WASHC5 XPOT YME1L1

Column: 13075_2025_3707_MOESM3_ESM.xlsx-Table_S5-Unnamed_13
Genes (50): AGL AHCTF1 ANKHD1 ANKRD44 ATL3 DDHD2 DENND4C DOCK10 DOCK9 EDEM1 EFCAB14 ERBIN FTO GLS GOLM2 HEATR5B HIPK3 IDS INPP4A KDM4C KIDINS220 LY75 MBNL1 MED23 MON2 PJA2 PRKAA1 PRPF8 RALGAPB RASA2 RBL2 RNF38 SEC24B SERINC1 SF3B1 SMARCA2 SNRK SNRNP200 STK4 STXBP5 TGFBR1 TGOLN2 TMED10 UBR3 ZBTB11 ZBTB33 ZMYND11 ZNF292 ZNF451 ZZZ3

Column: 13075_2025_3707_MOESM3_ESM.xlsx-Table_S5-Unnamed_14
Genes (46): ADAM8 ADRB2 ARHGAP26 C2CD4D CCL5 CD244 CD300A CDC42EP3 CFH CHD9 CLCF1 DHRS7 ENPP4 FOSL2 GAB3 GALNT10 GAS7 GPR65 HOPX IFNGR1 IL5RA ITGAM KIF21A KLRG1 LGR6 LLGL2 MATK MCTP2 MVB12B MYBL1 NHSL2 PERP PLEKHG3 PPP2R2B PRNP PTGDR PTPN4 RASSF1 SLC27A3 SMAD7 SYTL3 TMCC3 TP53I11 TPRG1 TTC16 YPEL1

Column: 13075_2025_3707_MOESM3_ESM.xlsx-Table_S5-Unnamed_15
Genes (50): ADGRG1 ADGRG5 APMAP C1orf21 CCL4 CST7 CX3CR1 CYRIA EFHD2 EOMES F2R FASLG FCRL6 FGFBP2 FGR GALNT3 GFI1 GNLY GPR68 GZMA GZMB GZMH IL18RAP ITPRIPL1 KIF19 LILRB1 LPCAT1 MYO1F NKG7 PATL2 PDGFD PLEK POFUT4 PRF1 PROK2 PRR5L PRSS23 RCAN2 RHBDF2 S1PR5 SETBP1 SLAMF7 SLAMF8 SLC15A4 SPON2 TBX21 TGFBR3 TPST2 USP28 ZEB2

Column: 13075_2025_3707_MOESM3_ESM.xlsx-Table_S5-Unnamed_16
Genes (49): BST2 CHMP5 CIMAP1B CMPK2 DDX60 EIF2AK2 EPSTI1 HERC5 HERC6 HSH2D IFI16 IFI27 IFI35 IFI44 IFI44L IFI6 IFIH1 IFIT1 IFIT2 IFIT3 IFIT5 IFITM1 IRF7 IRF9 ISG15 LAMP3 LAP3 LY6E MX1 MX2 OAS1 OAS2 OAS3 OASL PARP12 PARP9 PHF11 PLSCR1 RIGI RSAD2 RTP4 SAMD9 SAMD9L SP100 SPATS2L TRIM22 TYMP USP18 XAF1

Column: 13075_2025_3707_MOESM3_ESM.xlsx-Table_S5-Unnamed_17
Genes (50): BST2 CHMP5 CIMAP1B CMPK2 DDX60 EIF2AK2 EPSTI1 HERC5 HERC6 HSH2D IFI16 IFI27 IFI35 IFI44 IFI44L IFI6 IFIH1 IFIT1 IFIT2 IFIT3 IRF7 IRF9 ISG15 LAMP3 LAP3 LGALS3BP LGALS9 LY6E MX1 MX2 N4BP1 OAS1 OAS2 OAS3 OASL PARP12 PARP9 PLSCR1 RIGI RSAD2 RTP4 SAMD9 SAMD9L SP100 SPATS2L TRIM22 TYMP UBE2L6 USP18 XAF1

Column: 13075_2025_3707_MOESM3_ESM.xlsx-Table_S5-Unnamed_18
Genes (50): CHMP5 CMPK2 DDX60 EIF2AK2 EPSTI1 GBP1 HERC5 HERC6 HSH2D IFI16 IFI27 IFI35 IFI44 IFI44L IFI6 IFIH1 IFIT1 IFIT2 IFIT3 IFITM1 IRF9 ISG15 LAMP3 LAP3 LGALS3BP LGALS9 LY6E MX1 MX2 MYD88 OAS1 OAS2 OAS3 OASL PARP12 PARP9 PHF11 PLSCR1 RIGI RSAD2 RTP4 SAMD9L SP100 SPATS2L STAT1 TRIM22 TYMP UBE2L6 USP18 XAF1

Column: 13075_2025_3707_MOESM3_ESM.xlsx-Table_S5-Unnamed_19
Genes (50): ASF1B ASPM AURKB BIRC5 BUB1 CCNA2 CCNB2 CDC20 CDC45 CDC6 CDCA7 CDK1 CENPA CEP55 CKAP2L CLSPN DLGAP5 DTL E2F8 FAM111B GTSE1 HJURP KIF11 KIF15 KIF18B KIF23 KIF4A KIFC1 MCM10 MCM2 MCM4 MELK MKI67 MYBL2 NCAPG NCAPH NUSAP1 PCLAF PKMYT1 PLK1 RAD51 RRM2 SHCBP1 SPC25 TK1 TOP2A TPX2 TYMS UBE2C UHRF1

Column: 13075_2025_3707_MOESM3_ESM.xlsx-Table_S5-Unnamed_20
Genes (50): BST2 CHMP5 CMPK2 DDX60 EIF2AK2 EPSTI1 HERC5 HERC6 HSH2D IFI27 IFI35 IFI44 IFI44L IFI6 IFIH1 IFIT1 IFIT2 IFIT3 IFIT5 IFITM1 IRF7 ISG15 LAMP3 LAP3 LGALS3BP LGALS9 LY6E MX1 MX2 MYD88 OAS1 OAS2 OAS3 OASL PARP9 PHF11 PLSCR1 RIGI RSAD2 SAMD9 SAMD9L SP100 SPATS2L STAT1 STAT2 TRIM22 TYMP UBE2L6 USP18 XAF1

Column: 13075_2025_3707_MOESM3_ESM.xlsx-Table_S5-Unnamed_21
Genes (49): BST2 CIMAP1B CMPK2 DDX60 DTX3L EIF2AK2 EPSTI1 HERC5 HERC6 HSH2D IFI16 IFI27 IFI35 IFI44 IFI44L IFI6 IFIH1 IFIT1 IFIT2 IFIT3 IFIT5 IRF7 IRF9 ISG15 LAP3 LGALS9 LY6E MX1 OAS1 OAS2 OAS3 OASL PALM2AKAP2 PARP12 PARP9 PLSCR1 RIGI RSAD2 RTP4 SAMD9L SP100 SPATS2L TNFSF10 TRAFD1 TRIM22 TYMP UBE2L6 USP18 XAF1

Column: 13075_2025_3707_MOESM3_ESM.xlsx-Table_S5-Unnamed_22
Genes (48): ADAR BST2 CHMP5 CIMAP1B CMPK2 DDX60 EIF2AK2 EPSTI1 FBXO6 HERC5 HERC6 HSH2D IFI35 IFI44 IFI44L IFI6 IFIT1 IFIT2 IFIT3 IFITM1 INPP1 IRF7 IRF9 ISG15 LAP3 LGALS3BP LY6E MX1 MX2 MYD88 OAS1 OAS2 OAS3 OASL PARP9 PLSCR1 PSME2 RSAD2 SAMD9L SHISA5 STAT1 TAP1 TRIM22 TRIM69 TYMP UBE2L6 USP18 XAF1

Column: 13075_2025_3707_MOESM3_ESM.xlsx-Table_S5-Unnamed_23
Genes (46): ADAR BST2 CHMP5 CIMAP1B CMPK2 DDX60 EIF2AK2 EPSTI1 FBXO6 HERC5 HERC6 HSH2D IFI27 IFI35 IFI44 IFI44L IFI6 IFIT1 IFIT2 IFIT3 IFITM1 IRF7 IRF9 ISG15 LAP3 LGALS3BP LY6E MRPL44 MX1 MX2 OAS1 OAS2 OAS3 OASL PARP9 PLSCR1 RSAD2 SAMD9L SHISA5 SPATS2L STAT1 TLR7 TYMP UBE2L6 USP18 XAF1

Column: 13075_2025_3707_MOESM3_ESM.xlsx-Table_S5-Unnamed_24
Genes (47): BST2 CHMP5 CMPK2 DDX60 DTX3L EIF2AK2 EPSTI1 GBP1 HERC5 HERC6 IFI27 IFI35 IFI44 IFI44L IFI6 IFIH1 IFIT1 IFIT2 IFIT3 IFITM1 IRF7 IRF9 ISG15 LAP3 LY6E MOV10 MRPL44 MX1 MX2 MYD88 OAS1 OAS2 OAS3 OASL PARP9 PLSCR1 RIGI RSAD2 SAMD9 SAMD9L SHISA5 STAT1 TLR7 TYMP UBE2L6 USP18 XAF1

Column: 13075_2025_3707_MOESM3_ESM.xlsx-Table_S5-Unnamed_25
Genes (49): ADAR BST2 CHMP5 CMPK2 EHD4 EIF2AK2 EPSTI1 FBXO6 HERC5 HERC6 IFI16 IFI27 IFI35 IFI44 IFI44L IFI6 IFIH1 IFIT1 IFIT3 IFITM1 IRF7 ISG15 LAP3 LGALS9 LY6E MX1 OAS1 OAS2 OAS3 OASL PARP12 PARP14 PARP9 PLSCR1 RIGI RSAD2 SAMD9L SHISA5 SLFN12L SP100 SP110 STAT1 TNFSF10 TRIM22 TRIM69 TYMP UBE2L6 USP18 XAF1

Column: 13075_2025_3707_MOESM3_ESM.xlsx-Table_S5-Unnamed_26
Genes (46): ADAR BST2 CHMP5 CMPK2 DDX60 DHX58 EIF2AK2 EPSTI1 GBP1 HERC5 HERC6 IFI27 IFI35 IFI44 IFI44L IFI6 IFIT1 IFIT2 IFIT3 IFITM1 IRF7 IRF9 ISG15 LGALS3BP LY6E MOV10 MRPL44 MX1 MX2 MYD88 OAS1 OAS2 OAS3 OASL PARP9 PLSCR1 RSAD2 SAMD9 SAMD9L SHISA5 STAT1 TLR7 TRIM69 UBE2L6 USP18 XAF1

Column: 13075_2025_3707_MOESM3_ESM.xlsx-Table_S5-Unnamed_27
Genes (51): ATP5F1A ATP5F1B ATP6V1E1 B3GAT1 CASP4 CCT2 CCT3 CCT5 CCT8 CDC123 COPZ1 DECR1 DNAJB11 EIF3M ERP44 ETFA FKBP3 HAUS1 HNRNPC HNRNPR ILF2 KARS1 LDHA LDHB LTAP1 MMADHC MRPL15 NDUFA9 NIFK NPM1 PDIA6 PGK1 PPP1R7 PRDX3 PSMA3 PSMC2 PSMD13 PSMD14 PSMD7 RHEB RPN2 RTRAF SLBP TIMM17A TIMM23 TIMMDC1 TXNDC12 UBE2L3 UQCRC2 VDAC1 VDAC2

Column: 13075_2025_3707_MOESM3_ESM.xlsx-Table_S5-Unnamed_28
Genes (51): BST2 CD38 CHMP5 CIMAP1B CMPK2 DDX60 DTX3L EIF2AK2 EPSTI1 FBXO6 HERC5 HERC6 IFI16 IFI27 IFI35 IFI44 IFI44L IFI6 IFIH1 IFIT1 IFIT3 IPO4 IRF7 IRF9 ISG15 JAK2 LAP3 LGALS3BP LGALS9 LY6E MX1 MX2 NKX2-1 OAS1 OAS2 OAS3 PALM2AKAP2 PARP12 PARP9 PLSCR1 PSME2 RSAD2 SAMD9L SP100 SPATS2L STAT1 TRIM22 TYMP UBE2L6 USP18 XAF1

Column: 13075_2025_3707_MOESM3_ESM.xlsx-Table_S5-Unnamed_29
Genes (50): CHMP5 CMPK2 CUL1 DDX60 EIF2AK2 EPSTI1 FBXO6 HERC5 IFI16 IFI35 IFI44 IFI44L IFI6 IFIH1 IFIT1 IFIT2 IFIT3 IFIT5 IFITM1 IFITM3 ISG15 LAP3 LGALS3BP LY6E MX1 MX2 NAPA NCOA7 NEXN OAS1 OAS2 OASL PARP12 PARP9 PLSCR1 RIGI RSAD2 SAMD9 SAMD9L SERPING1 SIGLEC1 SP100 SP110 STAT1 STAT2 TRIM22 UBE2L6 USP18 XAF1 ZBP1

Column: 13075_2025_3707_MOESM3_ESM.xlsx-Table_S5-Unnamed_30
Genes (50): CCR1 CMPK2 DDX60 EIF2AK2 EPSTI1 GIMAP4 GMPR HERC5 IFI16 IFI27 IFI35 IFI44 IFI44L IFI6 IFIH1 IFIT1 IFIT2 IFIT3 IFIT5 IFITM1 ISG15 LAP3 LGALS3BP MX1 MX2 NEXN NMI OAS2 OAS3 OASL OTOF PARP9 PLSCR1 PML RIGI RSAD2 SAMD9 SAMD9L SERPING1 SIGLEC1 SP100 SPATS2L TAP1 TMEM123 TRIM22 TRIM5 UBE2L6 USP18 XAF1 ZBP1

Column: 13075_2025_3707_MOESM3_ESM.xlsx-Table_S5-Unnamed_31
Genes (49): BLVRA BST2 CHMP5 CMPK2 CUL1 DDX60 EIF2AK2 EPSTI1 GBP1 HERC5 IFI27 IFI35 IFI44 IFI44L IFI6 IFIH1 IFIT1 IFIT2 IFIT3 IFITM1 IFITM3 IRF7 ISG15 LAP3 LGALS3BP LY6E MX1 MX2 NAPA OAS1 OAS2 OAS3 OASL OTOF PARP12 PARP9 PML RIGI RSAD2 SAMD9L SERPING1 SHFL SHISA5 SIGLEC1 STAT1 TNFSF10 UBE2L6 USP18 XAF1

Column: 13075_2025_3707_MOESM3_ESM.xlsx-Table_S5-Unnamed_32
Genes (49): BST2 CHMP5 CMPK2 DDX60 EIF2AK2 EPSTI1 FBXO6 HERC5 HESX1 HLA-E HSH2D IFI16 IFI35 IFI44 IFI44L IFIH1 IFIT3 IFITM1 ISG15 LAP3 LGALS3BP LGALS9 LY6E MX1 MX2 NAMPT NAPA NMI OAS1 OAS2 OASL PARP12 PARP14 PARP9 PHF11 PLSCR1 RSAD2 SAMD9L SHFL SLC38A5 SP100 SP110 STAT1 TAP1 TNFSF10 TRIM69 UBE2L6 USP18 XAF1
